Paper: PMC12721125 (part 78 of 164)
Source: Rummagene, which extracts columns of genes from supplementary tables. Genes are given as human symbols even where the study used another organism, and not in the table's order.

Column: peerj-13-20467-s006.xlsx-c5_go_v2023_2_Hs_symbols-Unnamed_221
Genes (766): GRP, TRIB2, PHLDB2, EXD3, DNAJB1, LILRB1, MAGI2, NAA80, KLRC4-KLRK1, LOXL3, DDX56, TECRL, CRADD, SMC4, SMPDL3B, MDFI, PLA2R1, FAM50A, JAK2, CPLX3, LLGL1, SKI, FFAR4, TRIM54, TULP1, NUDT14, TAF5, PAN2, MED21, FBXO33, LHX2, CFL1, E2F7, B3GALNT1, CHI3L1, MOAP1, NEDD4, SRD5A3, GLIS1, UNC13D, HMGA2, FCRL1, HDAC1, JAML, HDAC3, RAB12, GJA8, LIPA, FECH, FBLN7, IL16, HAO2, SULT2B1, EGR3, MYCN, P2RX3, WDR5, DOCK8, SLC9A6, RPS11, PDE5A, PRKAA1, TPCN1, P4HA3, NINJ1, NUP214, RUNX2, JAK3, GJA1, MEIG1, POLA1, REEP1, PRKCD, BTK, PTPN6, CPS1, KLHL17, TIAM2, HTR1B, TACR1, PRKCZ, DOCK9, CLDN1, TNR, DDX42, KCNJ8, KCNB1, H1-8, PDLIM4, CLASP1, NLRP6, CCL11, GPX1, TIFA, GAPDH, PTGER4, CRYAB, FGF2, MSX1, RNF223, JADE1, GCK, MAP1LC3B, WNT16, CXCR6, LDLR, TEX14, ZBTB2, CDKN2D, MAP3K13, KCNH2, HTT, RAMP1, DPYSL2, SHOC1, IQUB, CLEC16A, TMEM33, IFRD2, ITGA2, GPR87, MUSK, NFKB1, LILRB4, HEYL, CYP27B1, PAX6, GLRX5, GRB2, SLC22A7, EFNA3, IL4, IL11, PRKCE, FAM20C, IL1B, PLEKHN1, FGF22, LSM1, TUBB2B, HSF1, PSMC3, ENPP1, TPBG, GAS1, EHMT1, EREG, CTTN, NLRP2B, BCL2L11, LBX1, IL17F, RSPO3, BRAF, DBN1, PARP3, ENC1, E2F1, CDX2, SCEL, NSDHL, NOLC1, MCM3AP, SPTBN5, DEFB1, EHD3, NOP53, SLC9A1, FMR1, CORO1A, HTD2, CTSG, UBIAD1, CAV2, E2F3, SPICE1, NCF1, STC2, TACR3, SUMO1, HOXC13, CREB3L1, HBS1L, TRIM22, P2RX7, CHMP7, MGAT5, ORAI1, CDKN2B, PIK3R5, SOX1, PACSIN3, ECHDC1, FYN, STK4, CLIP1, FAM81A, SLC17A8, EPHB2, GSTM2, CENPE, PTAFR, ERCC6, L3MBTL1, FUT1, CALHM3, PLD1, EPM2AIP1, KCNJ2, CELF4, CYB561A3, GLRB, DHX36, TLE1, PCSK9, EP300, IPO5, ULBP3, MDM2, CCND2, WWP2, EML1, OMP, TBC1D9B, SLC10A7, TMBIM6, DEFA4, RBX1, FGF23, SP100, IL2, CYP7B1, EHMT2, FMN2, GHRL, BBS12, SLF1, CPNE1, SMAD3, CCL2, SLC1A1, LZIC, GATA3, FXR1, RGPD2, CABP4, PTPN22, SEC22B, SH3YL1, TTC36, CHCHD10, NEB, CHRNB1, PPARD, RAB9A, CAST, DLGAP2, MTR, DNAAF4, STRAP, CRIPTO, PRPS1, EID3, NDUFS5, ERAP1, TAP2, CLEC14A, GATA4, SCRIB, PLA2G2D, LSM11, MAD1L1, NHS, STARD8, CYLD, CETP, PIK3CB, SLC17A3, EIF6, KMT2D, SFTPA2, OR1L1, GABRR1, GHSR, PLXNB1, HSPE1, MAP3K12, PDE1B, HERPUD1, CALR, TNFRSF1B, WNT4, GRIN2C, KCNV1, TRRAP, SYNPO2L, IL6, LIN7C, TACSTD2, ITGB3, GJA10, IFRD1, SIAH2, ZBTB46, VPS26A, MAFK, SREBF1, RANBP1, ESCO2, NTRK3, PARN, NSMCE3, ATP2A1, IL7R, SEMA4D, DAGLB, SMC1B, CDH8, SDCBP, SNX1, PLEKHB1, CTDSP1, CR1, GDF2, YTHDC1, CD8A, NCBP1, GABARAPL2, TAOK2, KLHL41, C4BPB, GAS6, DRD4, GOLGA6C, USP19, CDH5, SFRP2, CFAP184, EPN2, MCCC2, DHRS11, GMCL2, TCAP, GADD45A, PAICS, FYCO1, PEF1, CCL7, PSMC1, CD47, DDX20, DNAJA3, PRXL2A, TLR9, SMPD3, EPO, KICS2, ROCK1, KNTC1, NEUROG2, FCHSD2, HSP90AA1, MAPK1, RAB21, REST, PENK, OXTR, RAD54L, MTM1, FEZ1, PROX1, FLNA, PIP5K1C, ING2, CREB3L4, CCNH, SOCS4, GIT1, NR1H2, CFAP58, HOXC10, SUCLG2, MYF5, DOLK, SNX30, TLR6, VPS4A, H4C3, SEMA7A, SGMS1, SLC25A22, GTF2H2C_2, GRIN3B, SNX6, PSEN1, CBL, IL9R, PKD1L3, TMED7, SLIT2, SOS1, HMCN1, CETN2, SLC9B2, TRMT61A, DSG2, PLEC, CAV1, PPP1R2C, LIMS1, TNFRSF18, OTULIN, RAB11FIP3, DSCC1, NUPR1, RPL11, RPS19, F9, CRYGS, SLC39A8, TAFA5, CCL20, HTR1A, DMRTC1, CAB39, LILRA2, MGAT2, INSR, CPEB2, MARK3, OR2T6, RAB11FIP2, MYD88, PGAM1, C2CD5, CEMIP, HEG1, KLHDC8B, DNMBP, EFCAB7, NR1I2, DYNC1LI1, SUMO4, TRIM2, PCNA, USP14, FANCL, CNTN1, COL1A1, EPHB1, SEMA6C, DNMT1, SNAI1, WFDC2, LAMP5, PRPF39, CASP4, CERS5, CCN5, HEY2, VASN, TAF1B, CSNK2B, PFN4, MAP2K5, LDB3, RALB, GLI1, RAN, MTA3, ERN2, GDI1, NTN1, SCYL2, RPA3, LAS1L, PASK, FKBP4, APOBEC2, SESN2, MAP2K6, SNX9, LRP1, PIK3R1, RTEL1, ITGB1BP1, DCP2, RNF38, DCLK2, WNT3A, LAMA5, RPS4Y2, SNCA, TGFBR2, PES1, CABP7, PIGQ, FOXL2, RHOQ, NLGN4Y, RAB1B, LGR4, FOXJ1, DNM1L, CBLL1, OR4K17, ST3GAL6, IL20RB, PRDX3, DLL4, RBPJ, TMEM102, VPS33A, NKX2-1, PKD2, CYB5R3, SLC7A13, FOS, H4C12, SPG7, EEF2, CHP1, CSDE1, CD5, GRIN2D, KCNJ1, DLG4, ELSPBP1, ZDHHC24, G3BP1, DEGS2, SLC38A2, EPHA10, HDAC6, RABL3, OR2Z1, CDH13, SIRT1, POTEF, HEXIM1, CDK2AP1, CPLANE2, HSPA8, NSUN5, YWHAE, SPACA5, HNRNPD, PIK3CD, PAFAH1B3, TRAF2, GAL, TAF11L3, ITK, PHF10, THY1, IL36B, HUS1B, DUSP3, CHERP, SMARCA4, HPS1, COL4A1, UNCX, TBC1D5, KCNG2, GUSB, TENT5A, HES1, SIRPB1, CSH2, SOX8, SH3KBP1, NDUFA3, SULT2A1, DET1, HNF4A, DOT1L, UBTF, CREB1, PLXNA4, EIF2AK4, SLC6A9, CALM1, MMP21, RAD51, GREB1L, CENPS, PRLR, FTSJ3, PDPK1, EIF4G1, DMAC2, MMP7, TIMELESS, NRCAM, EGFR, TNFRSF11B, NR1H3, CCNC, CEP135, GPR12, TP53, TRAK1, DDX6, PRDX2, RAC1, IGF2, NIPSNAP2, KIF18A, CCDC117, LILRB3, CUL5, CDH1, KLHDC10, CDK9, SETD9, KCNC4, CXCL11, LRRTM1, MYB, PKMYT1, XXYLT1, CXCR4, TMEM230, UBASH3B, PRR5L, CMKLR1, DNAI3, PRDM9, GOLGA7, NKX2-2, KCND3, PLA2G3, ERMAP, RAP1A, IL17A, SERPINB7, NCSTN, MTOR, MFAP4, DAB2IP, RIC1, SLC9A2, FSTL4, FEM1A, NGFR, RIF1, CDC20, CYP26B1, WFS1, RELN, KLHL21, FGFR2, TSPY9, ITCH, CPEB1, LPAR1, FAM20A, EIF3L, BCAT2, MSN, SLC6A6, RAP1B, PTP4A3, MRPL2, SLC5A1, CENPF, ROBO2, SIGIRR, RAI1, RAB19, TOMM22, LAGE3, EOGT, CCND1, ZIC1, RHOH, MALT1, EIF4A2, STRIP1, TENT4B, LRP2, ERC2, CYP2C9, LEP, DCK, MICB, TSPY3, VEGFB, G6PD, KAT2B, PON3, FADS3, SLC5A10, LCE7A, IL13, IL4I1, DMXL1, DCC, INCA1, SEC24B, CDH11, DAPK1, FN1, MAPK14, CHRM5, HSD17B14, CCR6, FRS2, CD160, DENND1A, SUPV3L1, CD2, COA4, IL10, PLEKHF1, CSK, KIF17, NCK1, TGFB2, SLC22A13, NOS1, QRFP, CYP1B1, WEE2, STOML2, WAS, POLR3K, TOM1L2, ITPR1, KDM2A, TMEM108, CUL9, ITGA4, RRM2, CD24, CHMP5, CHRNB2, NR1H4, DEFA6, WDR83OS, SLC16A13, GPRC5B, PAXBP1, PCCB, PPIA, MED25, HAUS5, NOTCH2, UBXN2B, PCDHGA5, CHRNA3, EPAS1, OR4D11, GATA6, TRADD, UTRN, CCL4, NDEL1, PHIP, PATL1, LIN28A, KCNK6, WWTR1, NAIP, IDO1

Column: peerj-13-20467-s006.xlsx-c5_go_v2023_2_Hs_symbols-Unnamed_222
Genes (756): GJA1, CAV1, DCTN1, RRM2B, PPIF, IFNA1, LGALS3, RABL3, NCSTN, GJA3, UST, SLC5A3, PRKD1, SHANK3, TMEM106A, INPP5D, LIMD1, CHCHD2, JADE2, IPO7, SKIL, SYMPK, CCK, KLRK1, MAP3K8, CDK3, MPDZ, THBS1, CALY, PINK1, MMP23B, RPS5, PHC1, GPX4, HYAL1, EIF2AK1, PCDHGA6, SNCA, DHCR24, PRKAA2, SEMA6D, PIK3CA, SLF2, LEPROT, CEACAM1, CCL5, FYN, SORL1, HSPA1A, ENY2, USP25, TEP1, CALHM4, LHX3, PARP1, NSMCE4A, MAX, CYP1A1, MOV10, VPS33B, MIDN, TFPT, OR1L3, TBX21, FNBP1L, PAN3, PTK2B, FOXM1, CSF1, GLI1, EP300, KCNJ3, FMR1, TUBB3, VPS26B, CLEC18A, FBXO38, PIGS, FAS, MAP3K3, ZBTB20, DDX6, GATA5, RYR2, GDF3, FEM1B, GNAI2, FGF3, GIP, DEFA5, IL9, TNC, TRMT61B, DNAJC11, UBR4, TRIB3, CD5, STXBP5, RACGAP1, JMJD1C, VEGFA, PRPS1L1, GLIS2, ROCK1, CENPF, TLR9, PURA, TBL3, BRD8, PIK3CD, IL1RAPL1, DLX1, MARK4, PCBP1, NTRK1, NLRP3, CYP26C1, OAS1, POLD1, IL1A, FASLG, ERBB2, BUB1, GCSH, KCNJ8, ILK, GATA1, P2RX4, IL20RB, CTSL, S100A12, PCYT1A, ING5, MAP3K7, TMOD1, KCNK7, SRI, GADD45A, DPF1, CYBB, LRRK2, RASAL1, GREM1, CHMP6, HTR1D, TCHP, PDCD11, TPCN2, SCYL2, SOS2, PCBP4, BCL10, HSD17B6, FCRL3, CPTP, PLXNB1, EI24, SMC3, KCNK3, RAP1A, IGF2BP1, ZDHHC3, GDA, CHID1, WNT7A, GJB2, FOXO3, CCL21, IL6R, SLC18A2, CREB3, DMXL2, FGFR3, SNX31, PICALM, RUVBL1, PLOD1, ING4, RB1, ERBB3, PRICKLE1, CCN2, NDUFA2, PRSS3, P4HB, ERBB4, MTPN, LRGUK, HMX2, CBFB, NEURL1, MYF5, PLA2G2E, PRKCE, CDK20, PML, WDR19, WHRN, TUSC2, FLNA, VPS4B, NPAS1, SNX12, NIPBL, PLD6, PAXIP1, RAP2B, TNFAIP6, OR2T7, NNT, TNF, LILRA5, LARP7, PDCD2, SLC75A1, RAMP2, KIF18A, HOMER1, CR1, PTGS2, PRKACA, SPPL3, HTR1B, GJA9, RAB11FIP4, SYT1, HMCN2, DEFB4A, TNFSF11, CCN6, CTLA4, STIM1, CRHR1, CHRNA4, EXT1, KCNV2, ZC3H11A, ILDR2, GBA1, PRNP, FARP1, HEY1, FNIP1, GABRR2, PI4KA, SOCS5, CLEC17A, MICOS10-NBL1, SHB, PBK, SOX11, PHOX2B, TAL1, DMD, HMGB1, GORASP2, MAD2L2, EPO, SPON1, RIPK2, CSHL1, TOMM34, TOPBP1, PRDX5, NSUN2, CHORDC1, E2F8, PSMC2, SMAD2, CCNI, LILRB2, XIAP, FGA, CUL4B, NR3C1, SLC16A14, FADS6, FGF13, ZIC3, DACT2, NR1H3, HOXC4, PIH1D1, KIF5B, CSNK1A1, TLE2, KCND1, EPHB2, KCNJ10, CCDC13, KCNG3, PLIN2, SOX13, ORAI2, P2RY6, CALM2, MTBP, CDH9, OPRD1, PRKCG, TBX2, SERPINH1, CPEB4, EFNB2, RAP1B, HOXC11, NCF1, CD207, EXTL3, TENT5B, PRKAG2, PDE7A, PNLDC1, PKHD1, HECA, SOCS2, ENTPD7, NOP56, DOCK8, SESN1, UNC13D, CCT2, PLTP, MRPL20, KAT5, DTD1, KAT2B, KRTCAP2, TRIM25, TAB1, CPT1A, FXR2, TRIOBP, EPHA3, HDAC4, MGAT5, DEFB104A, ELL3, CX3CR1, EPHB4, COL4A2, NDUFA5, TCF7L2, PPM1B, DDIT3, BCKDK, NUS1, COL2A1, CPNE1, SIK1, SOX9, CDH13, PLK1, ELANE, LGR5, LILRB4, TGFBR3, REEP2, DOK1, CABP5, CHPF, GPM6A, DDX43, PYCARD, CYP2D6, JHY, LRRTM2, HDGFL2, DUSP18, SFRP1, CDKN2C, H2AB1, DLL1, EGFR, TAB2, CDH11, TBX5, ZBTB7B, CD177, GRM5, SLC8A1, NR1H4, SLC16A1, SLC22A8, DDX60, GALR2, SMARCB1, RABL6, FZD5, GATA2, CELF5, EXO1, G3BP1, COA8, OGT, CYLD, WNT2, HDAC10, TWIST1, IL1R1, DAPK3, SLC9A3, MEFV, RAB43, TTN, OR4K2, RAB11FIP3, TOMM70, KLHL2, E2F7, NOS1, KIT, SRCIN1, PANK1, PSMD10, HDAC2, ITGA4, NEUROG3, GAS6, CDC42, TMEM14A, APOBEC3A, CPEB2, FZD4, RANBP17, SRC, H4C13, CPAP, EPC1, WASF2, SLC6A9, PDPN, HGF, ATP2A2, NDUFS6, CR1L, RANBP1, PKD2, DPYSL5, MEGF8, CNN2, TAFAZZIN, EFCAB8, GLI2, DISC1, CDKN3, CYP26B1, LRPPRC, PKD1, DENND1B, SLC2A2, LSM2, DOC2B, CRELD1, SPACA5B, LLGL2, SLC51B, COTL1, MTSS1, IL10RB, DCP1A, MIMS2, NSUN6, CCL13, IGF1R, ENPP2, NEFL, NKX6-1, SLC5A11, ITGB4, RNF225, GPR88, WRN, CSNK1D, RAB1A, PTPA, MAPK3, PRPF4, SLIT3, CIAO1, CSPG4, RIPOR2, DOLPP1, INSRR, B3GALT1, CHP1, MAP1A, CFLAR, GSDMA, MAP6, ECM1, COA6, CD300A, DCLRE1B, RTN2, KLHL22, GPR3, SEC13, PSEN1, HTR2A, HADH, NOD2, RGPD3, DNMT3A, CDH5, TACR2, SLC22A2, HNRNPU, GRIN2D, ERP29, BCL6, CFTR, FOXG1, ERN1, TRAPPC4, WFS1, CHI3L2, NME1, DYNC1LI2, NR5A1, CHRNA3, GAD2, TCHH, H4C4, ST6GAL1, CCR7, MT3, RSPO4, KCNN4, KCNE1, PDE8B, UBXN1, KIF18B, CABP1, ROBO2, KDM4D, PEPD, MAFB, IL17A, IL4R, SLC7A14, KLHDC2, NCK2, CYBA, UCN3, MCEE, MED22, CBS, TNFRSF19, ETNK1, RIPK1, VASP, IAPP, NCK1, SFTPB, SIRT1, SGMS2, CCND3, TK1, RC3H1, NOG, ECHDC2, LDB1, CREM, SPATA17, RILPL1, DCPS, PLEKHO1, TSPY4, HAUS6, UBB, TMEM67, IGFBP2, CD55, LAMTOR1, CYB5R3, XRCC1, DIRAS1, TAF5L, LDLRAP1, KNSTRN, DMRTC1B, GRN, VEGFC, VEPH1, CASP5, GOLGA7B, ITGA3, PTGDS, HDC, PGLYRP1, CSF2, CYRIB, LGALS9, NAGLU, HRAS, THNSL2, USF1, EIF4A3, NOS1AP, OR4D2, PTX3, TOR1A, TCAF1, HFE, TMEM163, DRD2, RPL23, SMARCC1, LMAN1, DPEP1, SIRPA, FGF2, MEIKIN, CHODL, PSG9, STIL, KPNB1, CETN3, ENG, VAMP2, WFDC3, CLDN19, SNAI2, SIN3A, PPFIA3, TRAPPC12, PTPN7, CLASP2, SMAD7, SPINK1, DNAJB6, L3MBTL3, CCND1, MYC, DDX25, SLC38A3, CALN1, DNAI1, SLAMF1, FBN1, EIF3M, DNER, PHAF1, GOLGA6D, SEMA5A, IL21, P2RX2, LZTS2, MTRR, TP73, TIAM1, CBL, NUP35, MAP1LC3B2, RPA4, TEK, STRIP2, CCAR1, KCNH3, RAPGEF4, SIRPG, RALA, DMAP1, RPS12, GATA6, OSBPL8, IL4, GYG1, DTNBP1, GATAD2A, GSTM4, SLC9A7, PPARG, DACH1, CLIP2, NTRK2, MAP3K13, SMAD4, RAB15, SURF1, MGAT4A, LGI1, SLC2A13, ETAA1, CAMKK2, CERS6, SPIRE1, MSRB1, PPARA, GRINA, FAM111A, MMP8, E2F2, NSF, DCLK1, HIPK3, EHD4, PAFAH2, SSH1, DHRS7B, SEC24C, MYO1G, RFFL, LTA, CD8B, LIMS2, SARM1, HIF1A, TRAF1, CEP295, TRIO, DDT, ZC3H12A, CXCL9, SGPL1, GRIP1, EGR1, CDKL1, NEU3, SETDB1, FOXP3, LEF1, IL17RA, CKAP2, MACROH2A1, PRKDC, RADX, RBX1, TAF11L4, RACK1, TREM2, ITGB3, KRT17, RNF123, OR3A1, SLC17A9, TSLIG3A, TBC1D7, ESPL1, LRP5, C9orf72, CHRNB2, FGFR4, FGF23, NCBP2, GET3, TRAF4, CFAP65, MAPK11, TYRO3, CENPT, ELOB, PLD2, FXR1, SLC4A2

Column: peerj-13-20467-s006.xlsx-c5_go_v2023_2_Hs_symbols-Unnamed_223
Genes (755): DNMT3B, PLK2, CHPF2, IL2RB, JMY, FZD3, DEFB104B, IL6ST, NPTN, COL4A3, CCL22, STIM2, LIMD1, PRPF40A, FTO, CTNNA1, RPL5, HMX3, TRAF2, CHODL, NCR1, CCND2, EGF, NEURL1B, CREB3, LSS, GLIS3, CXCR1, IRAK1, CCL7, H2AB2, GARS1, INHA, RALA, KLHL20, TRMT9B, SPRED1, CCKAR, GRIN3B, TRAK1, KCNQ1, CHRNA3, OAS3, NDUFA6, KLHL42, TRIM26, PRKAR1A, DAB2IP, ST3GAL1, MTDH, DVL3, PAPOLA, ESRRB, PDIK1L, FZD1, DDX20, SMC4, MGST2, SOX11, TRIM46, L1CAM, EREG, SLC22A3, CABP2, RAD23A, SMURF1, DNAJB2, SPINK5, B3GALT2, RAP2B, NDUFS7, PLD3, NAPRT, EPRS1, SPPL3, CYB5A, HAUS7, GATA3, OR3A2, CCL14, FBN2, PLPPR4, EPGN, FGF23, EXT2, RTEL1, HIPK1, OPRK1, FRMD7, SEMA7A, PHC2, TSG101, CYC1, OR2T8, IHH, MACF1, GAB1, TBC1D8, CERT1, GSDMD, CDKL2, PCCA, DVL1, MAGEL2, RECK, SSH2, PSMC3IP, HEY2, METRN, HDAC5, MTOR, CD55, EXO5, CACNG2, SOCS6, MAST1, CHRNA7, CYTH1, PCDHGA7, MIF, MAPK8IP1, PTPN2, CPNE3, MAN2A1, CYRIB, PUM1, TSPY1, SLC7A1, NR5A1, GTF2E1, PARP14, QSOX1, SLC5A5, CDK4, CSF3, TSLIG3B, EZH2, CUL4A, RFTN1, PTPN11, SESN2, DDX3X, SIRT7, SSTR5, KCNK9, CCNI2, LMNA, PFAS, H4C5, MAD1L1, VAV1, BCL2, IGF1, ZFP91, TYSND1, SPACA9, LSM4, PPARD, IL17RB, USP26, SMO, LOX, SNCA, ZC3H12A, NDUFA13, CDC73, PLN, LARGE1, LILRB3, IQGAP1, RB1, VEGFB, REEP3, SHH, TOB2, DACH2, MTSS2, GIPR, RUVBL2, PTPDC1, GAPDH, SNX2, FBXO39, CHD3, OAS1, S100A7, NDRG2, ETNK2, NF1, GRK2, FAM111B, NPAS3, FOXR1, CALHM5, PIK3R6, YWHAG, IGF2BP1, CASP6, SP6, INTU, SLC7A2, CFTR, MMP24, CBX8, TACR3, KLHDC3, DCLK2, SMPD3, NOS3, STK11, SNX32, GBX2, SNX5, RAMP3, SFRP2, VCAM1, SLC39A4, HMGB2, ROCK2, GJB1, DNM3, VAMP2, CHRND, HTR1D, VAMP3, DDA1, PPARGC1B, CCBE1, IL4I1, INSM1, FGB, P2RX3, CALU, PDCD5, TMOD2, DGKA, ORAI3, EXOC1, CBS, PTK2, STXBP5L, ST6GAL2, PTGS2, HOXA7, GRHL2, RAG1, RAB7A, PTPN9, GOLGA8A, SRGN, TG, TREM2, CD209, GRIA1, ZDHHC4, TINF2, MRPL21, DHCR7, KCND2, SMAD5, TAFAZZIN, ZC3H11B, KCNF1, NT5C3A, PGC, OR4K3, PHB2, LEP, COLEC10, CBX4, PVR, LACRT, GRP, PLIN3, RAB1B, WASHC1, CHMP7, POLA1, P2RY12, MAX, TCOF1, MED23, PIK3CA, DYNLT1, GALR3, DAG1, NOP58, HSP90AB1, MNDA, CRIP1, NKD1, HEXA, UCHL5, E2F3, TMEM161A, MAP4K4, WFIKKN1, ZBTB21, RAB21, EPHB3, PLOD2, PKD2, EIF2AK2, DLL3, CLEC1B, INCENP, PLXNB2, DPYSL3, PRKCG, DENND1C, DRD3, RNF227, SPIRE2, RPS6, TNN, PRKDC, GPN1, RAF1, LRRC26, TRDN, KCNH4, TBX18, SCN2A, SLC32A1, CPT1B, PCYT1B, DOCK2, UNC5A, DTL, CCDC47, ICE1, KCNJ11, KANK1, LAG3, KCNG4, CYBRD1, DUSP21, PIAS1, GET4, LAMTOR2, GBA1, CSNK1D, TUBG1, MAPK14, PDX1, SLC67A1, COA7, HAP1, ING5, OGA, CSRP1, GATAD2B, KIF19, DMRTC2, FOXN1, CYP2A13, IL23A, WNT2B, GJA5, CHIA, EIF4B, LMLN, TSPY8, RNF207, HIC1, DDIT3, HLTF, EXD2, TMTC3, CERS1, DAPL1, TESK1, CYP2D7, GDF5, VPS26C, PANK2, LIN7C, APOBEC3B, RRP1B, PTPN6, NPNT, GLI3, EOMES, IL33R, CTHRC1, TAB3, DDX60L, CBLB, CCL3, POLD3, STING1, PQBP1, GABRR3, YTHDC1, SPATA22, RFPL1, MEIOB, UBB, PIWIL2, KCNMB4, CLCF1, DPF2, PLPP7, ECHDC3, MAP3K4, NUMA1, VEGFD, LAMTOR5, CDH15, SH3YL1, GPRC5A, HTR2B, JAG1, CACNA1A, WFDC5, EMILIN1, PPP1R9A, KHDC3L, PRMT1, CCNB1, KMT5A, NSMF, IRF7, TBX20, TECTA, FRMD5, SMTNL1, SLAMF6, NEUROG1, MEGF9, SOX8, TAF6, LRRC8A, SMARCD3, TENT5C, PRPS2, IL21, RC3H2, GATA2, ERCC5, PLCB1, RGPD4, LOC102724428, CDH1, JAM3, DUOX1, HSF1, DMTN, CFAP410, GRWD1, PGM2, ERBB4, BUB1B, OLIG1, RANBP2, CDK5, DEFB114, LMOD1, TRPC5, CHRNA5, GBP2, ID2, NOTCH1, ECSIT, DRAXIN, IAPP, HSPA1B, SLC5A12, TFRC, FAXDC2, E4F1, FOXJ1, MGAT4B, CPEB3, EPHA4, RAC1, SLC9A4, NEK7, TP53, DNAAF2, PRKCH, FGFR4, SOX17, RTN4R, KCNN4, BRI3BP, ITGAM, FAU, FOXS1, NUP50, UBE3A, NOP53, CDK3, PSRC1, NAGLU, CD109, CYS1, WDR48, GKAP1, SLC16A3, SLC8A2, TCAF2, PRKAA1, FEM1C, CHD7, CFAP69, RAPGEF2, SKAP1, SATB2, ROR2, LILRB1, LIMS1, CLEC18B, PDE7B, NRIP1, BCR, DCTN1, KCNE2, P2RX5, SLC30A8, LRRTM3, VPS35, DACT1, HOXC5, MPP3, GOLPH3, PIK3CG, GNA12, EIF2AK4, TECR, KAT7, CLDN3, H4C14, HHLA2, SPINT1, FGF3, PHF10, DPH3, HDAC6, PLA2G2F, LATS1, GNAZ, MYF6, SKOR2, LHFPL5, CDH2, TLE3, EIF4G1, ERP29, CD36, NECAB1, MBD2, NPC2, RAB11FIP5, KPTN, FBXO2, RASL10B, GAL3ST1, CD22, DMAC2, KAT8, ERCC1, SHLD1, SYNE3, SOX4, RPS13, FASN, PKD1L1, CAPN1, THBS4, FZD5, FER1L5, PLS1, FHDC1, CYBB, CHD5, UCP2, PPP2R1A, OR1L4, CENPU, TGFBR3L, IL17RC, HDAC4, CD59, MAP2K1, SLC7A5, GFPT1, TMEM184A, POU3F3, KLC2, CSF1, PIGT, OR4D5, DDR2, SLC22A9, MUC1, CELF6, HTR2A, NCK2, RBBP8, CSF1R, NOD1, GAB2, NR1H4, TRPV4, IGF2BP2, RNF13, CIB1, FMR1, RIPK3, TAF9, FMO5, EP300, CPTP, CDT1, ATP2A3, PANX1, KAT5, SMAD2, TIMM10B, GALE, PINX1, MYOC, EFCAB9, DDX46, ELOC, TMEM229B, MSRB2, FGF4, PSMC3, CDHR1, CACFD1, IL4, TRIM32, MAPK13, GPX4, CREBZF, WIPF1, RBP4, ZIC2, IL17F, MAP1S, PCSK9, TOMM40, PKHD1, LGALS3, SETDB2, MTSS1, SFTPC, DNM1, CKAP2L, NTRK2, PNPT1, PDCD4, SKA1, PTGER2, EIF4A1, EMP1, CEACAM5, CRISP1, GJA4, TYRO3, PIH1D2, TGFB1, CSNK1E, DPEP1, LYN, NUDCD2, NDRG1, EOGT, P2RX7, GATA6, DHRS9, SYNE1, MAPT, KAT14, IFNA10, GRM6, SLC18A1, CLIP3, CUL7, EAF2, HECW2, LDB2, TNFRSF1A, LARS1, LRRK2, KITLG, SOD1, CPAP, MVD, CDKN2D, GYG2, CALM3, SP7, NKX6-2, WAPL, S100A8, TPRG1L, ZDHHC2, XXYLT1, PCF11, EIF3A, PPM1F, SEC16A, KIF18B, IL1B, UGT1A8, SDC1, HOXC4, HNRNPM, COL1A1, DLX2, PPP1R35, TAF11L7, SIRT1, FGF10, ERBB2, HP, LGR4, WDPCP, MDH2, DIRAS2, CRB1, IL6, ERF, TRIB3, SLC16A2, DEFA6, HTR1E, SEC24D, CHP1, TMEM120A, GGT1, EHD4, GSDME, PRKCZ, TNFRSF11A, CCNK, DPM1, MME, GSTP1, CAMK1, TCHP, PICALM, SLC9A8, KATNB1, CR2, CCT3, KCNJ4, FBL, MMP9, RILPL2, TAPT1, LHX4

Column: peerj-13-20467-s006.xlsx-c5_go_v2023_2_Hs_symbols-Unnamed_224
Genes (765): ELOVL3, ZNF513, TYROBP, TSLP, CHMP1A, SOCS7, TULP1, BCS1L, NOP9, CHRNE, LAMTOR3, PICK1, PTPN14, KNL1, STMP1, NOTCH2, IL26, REEP1, FARS2, GRID2IP, ROCK1, TMEM39A, NF1, SIX3, DHX15, CHIT1, CCDC88C, PDE12, GRP, FSD2, IL17RA, UBE2M, PRPF40B, IL4R, PRKD1, E2F4, DKK1, PICALM, PIN4, NDUFS8, THBS1, PPP1R36, RALBP1, PKD2, CALR, DAPK3, OPRL1, FSTL4, CDKN3, NPAS4, TLN1, H4C6, LAMB2, VPS4A, MAS1, MGAT4C, PIGU, CDK6, NUDT1, MPL, PRR7, CHPF, SLC39A5, LILRA2, LGALS8, DLX3, IRAK2, CSNK1E, PARN, TRIB1, KCNH1, PIAS2, CDH23, FBLL1, SERPINE2, CAMK2A, GSDME, VAV2, DDB1, LILRB2, MAP2, CD226, COLEC11, MED24, CPEB4, TNKS, COA8, CSNK1G1, KCNK2, IQGAP2, RBL1, GAB2, PPP1R13B, CYFIP1, HTR2A, OR4D6, SLC16A7, DDX3Y, SNX3, WDR1, ZNF598, MET, KANK2, RSU1, FGF12, ZMYND10, HES1, TNFRSF1B, DDX47, MAP2K1, IFI16, PTPRA, KLHL15, IMPG1, RAB27B, DYRK1A, LARGE2, KLRC4-KLRK1, CHL1, LCK, NEDD4, DNAJB11, MDK, C19orf12, HEYL, SPTBN4, CCL23, TIPARP, IQGAP3, FAM20A, BCL3, RTF2, PTK2B, NUP54, CDK5RAP3, HPCA, MVK, EPOR, CLDN4, FOXN1, CYLC1, SOX18, LSM1, POPDC2, SLX4, GNB3, TBX2, MGST3, FBN2, PHB1, VEZT, CBX8, WNT3, STMN1, SNX33, MPV17, GFAP, TRIO, SLC5A6, DTX3L, RANBP9, EGFL7, TRAPPC4, CSNK1A1, STK3, SNX10, GALNT1, EXTL1, NR0B1, JAK1, CABP4, PNRC1, PPP2CA, PHGDH, DYSF, NTRK3, RPS6KL1, NR4A1, MMP1, UNC13B, CDC50A, FZD5, TBX1, PRPSAP1, DPM2, UBR4, RAB1A, DPP10, GRM1, KCNMA1, CDHR2, RXRA, CSF1R, MGAT4D, IRF3, GATB, EXOG, CBLN1, KNCN, GRM5, FIS1, LARS2, CSRP2, CASP7, GCNT2, SESN3, CACNB4, IL6, HAUS8, LOXL3, HOXC13, HDAC6, VPS54, TARBP2, SDHAF2, PRKCI, KCNH5, CCAR1, H2AZ2, HIPK2, FZD10, SEC16B, LCMT1, UBE2I, PRKDC, KCNE3, IFNG, ZC3H8, DKK3, IL1B, OR4K5, CCL4, IL23A, MTLN, OR1L6, SOCS1, TMTC4, CXCR2, PHC3, SLC9A9, GATA1, NUF2, TMEM120B, SPDYA, LHCGR, TMOD3, ZDHHC5, NOCT, CYP2A6, PLOD3, NR5A2, FBXO45, CDH1, PTPN6, DGKB, HEXB, TANK, LMO7, HLA-A, SYT1, CLIP4, RAC2, CRB2, LGR4, H2AB3, HMX2, FBXO3, ST6GALNAC1, CDKL3, MLXIPL, POLH, EPHA1, HSPA1L, KIF22, SPTA1, SMO, POLD1, COMP, CENPA, DRD4, EIF2AK3, CCT4, NEUROD2, DDX21, SLC22A4, SFRP4, TAF5L, SAP30BP, CACNG3, NPPA, DAZ1, HOXC5, CCND3, TLE4, TBXA2R, CREM, FZD4, JUP, FBP1, TRIM32, OAS2, RCC1, TGM1, SPAG16, PRKAA2, CLEC2B, TNR, IGF2BP3, CHRNA6, TPR, EMILIN2, LRRK2, SPRED1, PBK, EP400, DNM1L, MRLN, KIF19, EIF4A2, EXOC2, MREG, HSPA8, HTRA2, TRAF6, SLAMF1, PLCE1, PLD4, TENT5D, LAPTM5, MACROD1, SFRP1, MTSS1, NDUFS3, FZD2, KCNQ3, RIN3, RBPJ, RPS14, CECR2, RTN4RL1, GJC1, DRD1, PDGFA, ERRFI1, RNF14, MAPK3, CCNB2, TRPC5, RIPK2, FBXO4, SLC4A10, NOTCH1, EFCC1, KATNBL1, PCDHGA8, CCL8, SLC2A10, CCL19, PSMG2, OASL, SPRTN, NRROS, CENPV, PAK1, USP14, FGF4, VKORC1, IL6R, GFPT2, WNT10B, PKHD1, HMGCS2, TAF6L, FBN3, TPO, RASSF2, DEFB1, WASL, DARS1, DAAM1, ATP2B1, TEFM, IL6ST, LPAR1, MBD3, PDE4D, TENT4B, ELOVL6, RAD23A, CHST1, SNAP25, LHX1, MAPK14, FN1, KPTN, IL2RG, CREB1, USP38, OR3A3, OLIG2, NDUFA7, ZFAND1, SPP1, DAGLA, PANK3, CCR2, FAP, RRM1, ERBB3, DAG1, FGF1, LMOD2, GALM, LONP1, NRCAM, SRF, DTX1, GPRC5B, XCL1, PMAIP1, GZMB, KSR1, HECTD1, PDCD6, LZTR1, CCL15, NDRG4, INSC, LIMK2, CLEC18C, SYDE1, DPF3, TRIM27, SRPX2, GAPDHS, TSPY10, PTPMT1, CSMD1, SLC22A13, GATM, HNF1B, PDE4B, MYO16, RBP4, SOD2, MAST2, GOLGA8B, TOMM40L, CD58, PTK2, GJA5, HTR2C, SYT17, PPP3CA, ELP3, KCNE2, PRMT6, FOXF2, EPHB6, TRPA1, PRKACA, INHBA, GCM1, IL17RC, EPHA5, DEFA3, EREG, PRF1, SOX9, STIMATE, GRHL3, SCRIB, SPN, CHERP, DEFB114, GSK3A, EXO1, CEBPA, RASGRP1, OGT, CITED2, MMP25, ZBTB25, RAB35, GTSF1, RORA, PPP1R9B, MTPN, P2RX4, APOBEC3C, RGMB, NPPB, PTBP3, ZFP36, SLA2, STX1A, CFL2, GNAS, CES1, EZR, ECHS1, GHITM, KNSTRN, JAG1, EEF1E1, CCNJ, TSG101, GOLPH3L, PLA2G3, TTLL12, SETMAR, ECM1, NDNF, GNA13, PPP2R1A, DUOX2, REEP4, GATA3, LIN28A, ME2, WFDC8, RAB13, NEK2, SLC7A5, GBP5, S100A9, KAT2A, SMAD7, PTPN1, P4HB, XYLT2, RPS7, CDK5, MAD2L1, UMODL1, FTSJ1, CSPG4, PKM, HTT, PIK3R2, EAPP, LRTM2, CRKL, OPN3, KHDRBS1, IL23R, LRRC38, GDF6, NCF1, HTR1F, SPRED2, VPS28, HPX, KCND3, HIF1A, GJB2, GFI1, DCT, STX10, CACNA1B, DNMT1, CCAR2, SH3PXD2B, CHRNA7, GCKR, TIMM10, VAMP7, RAB39B, SHLD2, MARCKS, KDM4A, B3GALT4, PMS2, MFSD2A, KIF1A, ITGB1, RAPGEF4, CLCN2, TIRAP, SSH3, H4C15, KCNJ12, NCKAP1, CCNT1, BDH2, CYP2E1, PLXNB3, SLC16A3, COL5A1, NEURL3, ERFE, EIF4G1, PUM2, EP300, PLK3, PLCB2, DLL4, ERFL, HELB, IL10, ERCC6, GRIA2, PLEKHA1, TAF11L9, LBR, FGFRL1, TNF, GJA1, CIB1, CKAP5, DES, WFIKKN2, TGFB1, DSCAM, CFL1, KDR, LMNB1, SEMA3E, SNTA1, IRX1, MRPL22, SIRT1, CALHM6, PSMC4, GMEB1, CREB3L1, EMP2, CD24, CAMK1G, RAG2, FOXE1, SLC5A2, CDH2, ETAA1, PCYT2, TBC1D8B, RPS27A, SEC31A, MAP3K5, MEIOC, PRKAR1B, LSM5, SKA2, DOCK10, TNFSF11, HOXC6, MYOD1, CAPNS1, SLC23A1, OR2V1, VEGFC, IMPG2, PLCG1, PKD1, CD3E, HCAR2, PTGES3, BRINP3, ID4, NCKAP1L, CPPED1, PRODH, COL3A1, CR1, NCR3, TERF1, CCDC125, IFNA13, DNAH1, SLC9A5, GDF11, TSPY9, RAB30, CPT1C, PDGFRA, SKP1, SLC18A2, GLP1R, SFTPD, CTNNB1, MAD2L2, DPP8, DPF2, PIEZO1, SMC2, RGPD5, NOG, ECSIT, FIGN, DNAAF4, PHF5A, TBX5, SIRT6, FGF5, RCHY1, PPFIA1, P2RX7, CD5L, RNF6, PCCB, SLC8B1, NOD2, FGL1, FSCN1, EIF4E, CITED1, CDH10, MAP2K2, RAP2C, FOXN2, ZC3H3, CFAP70, CRADD, SOD1, NTRK2, TREX1, CUX1, DGCR8, SDCBP, KCNJ8, LNPEP, PDPK1, RAB29, KCNJ10, WRAP73, CYBA, UNC5B, CHD4, EIF2AK2, ESCO2, RUVBL1, RAPGEF2, KIF24, PLEKHH2, MDFIC, NOS2, HSPA1A, IGSF9, EIF4ENIF1, P2RY1, GYS1, PTGS2, SMC5, ZDBF2, SLC7A3, CX3CL1, LIMS2, MARCHF7, SLC8A3, DHDH, PTPRC, RNF25, DCTN2, IL21R, DPYSL3, MYADM, LHX9, NF2, HACD1, PTEN, MYCBPAP, SRSF1, FZD8, SLC22A5, DEPTOR

Column: peerj-13-20467-s006.xlsx-c5_go_v2023_2_Hs_symbols-Unnamed_225
Genes (757): DAZ2, FXYD5, SPAG17, HACD2, DNAJC9, PHKG1, MS4A1, DAW1, DNM2, CABP5, VIL1, RETN, LILRA4, GRIA3, STX16, MBTPS1, PLCG2, SEC31B, TBK1, GFUS, CPT2, CD24, STMN1, RNF26, IL2RA, PERP, DBF4, SP3, RAB5A, SMAD1, NONO, GJA1, EXO5, TGM3, GOPC, SMC4, IL1RAPL1, MGAT5, PSMC5, NOPCHAP1, HNRNPU, STK4, IMPG2, MRPL23, EFEMP2, PPP1R15A, PRDM1, DGKQ, CES2, CAPRIN1, CHRNA7, CDH23, KDM1A, CYP11A1, SLC9C1, PDGFA, LRBA, NUDT12, DTL, IL18, MTSS2, LTA, TNFAIP3, H4C7, RBBP8, NSF, MARCKSL1, EDN1, GJC3, PARP2, GJA8, NDUFA8, SIGLEC1, TMEM8B, OBSL1, ELAVL1, LDB1, VEGFD, KCTD13, UTF1, LPAR2, XRCC3, ZIC1, HSD17B1, KNTC1, FBXO5, SUCO, CX3CR1, FBXL3, SPTA1, PRPSAP2, FCER1G, ZFYVE28, GH1, IRAK3, KCNMB1, IER3, HIPK3, CSNK1G2, PDGFRB, EIF4G2, POPDC3, TOMM5, NFIB, SRI, NDUFV1, KCNQ1, RHOA, OR1L8, EFHD1, CHST10, SLC6A1, KDR, CD2BP2, RNF34, SKI, CYLC1, CCDC141, GBA1, NRP1, GZMM, BSG, FXN, PARK7, ATP2B2, PTH, THRAP3, VAV1, PSRC1, PLEKHF2, OR4D9, SKP2, KNSTRN, DGKA, RRAGA, NAGLU, SRC, GAP43, GATA2, LIMK1, SEC24B, IQGAP3, TBC1D9, PTTG1IP, SLC7A1, WDPCP, VKORC1L1, DUT, LRP1, CCNJL, POLD3, EIF4E1B, CLCA1, CLCF1, NFATC2, KCNH2, SLC25A26, LMNB2, NPM1, HELQ, PCBP2, MATN1, MICALL1, C1D, PRAME, NR4A1, CCNT2, POLK, EIF4A3, FLOT1, DOK7, EZH2, KAT2B, TRPC1, FOXO3, HLX, INPP5D, PNP, LRRC52, FAM20B, NEK7, PANK4, TIFAB, NCKAP1L, WNT1, TMSB4X, FOXN3, RNF128, DPRX, IFI16, NR1D1, DEFB118, LAMTOR1, KIF2A, KLHL20, TYMS, SLC23A2, HTR2A, KCTD17, GFER, CDKL4, TRIM28, YDJC, HLA-DMA, CASP8, SEC22B, EME1, XCL2, TPRG1L, NEDD9, PTGS2, NECTIN2, CACNG4, CYP2F1, CR2, DLX5, GAB4, KXD1, CLEC2D, CYC1, WEE1, NIBAN2, MED1, NLE1, NABP1, RGPD6, RPS15, EPHA6, RASGRP1, CEP104, CEP120, PNRC2, OPALIN, ZDHHC6, SKA3, GNG13, IL23A, TFB1M, PIGV, CHMP1A, CRIPT, MAP4, SLC7A7, H2AC1, CTNNBIP1, MYO10, RYR2, NF2, RANGAP1, UNC13D, KCNE4, KLRK1, PTPN22, PLXNB2, KCNH6, PANX1, RAB14, TMOD4, RORC, DLG5, RPS7, ZPBP2, ELOVL6, ISL1, GJB3, ERFE, DHRS7B, CCRL2, TCF7L2, IL34, REEP2, DUOX1, FCGBP, PLAC8, HOXC6, PKN2, CAMTA1, PDGFB, CACNG2, RAB20, STMN2, GGA1, FURIN, HSPA1B, ERBB4, PHF5A, USP5, LEP, PRKCB, UNC119, CCNF, CBLN2, STX4, VAMP8, UST, CRH, TRPC5, KCNE1, PPP1R3A, MAST3, ITGB3, EPAS1, PRKG1, PDE4D, ROCK2, SHOX2, RRP12, DEFB104A, FKBP4, RTN4R, FGF6, HIF1A, UCN, MACROD2, HERC2, SLC16A8, MALT1, CEBPB, CENPW, RAC3, HOXC8, LAMTOR4, DIABLO, PTK2, CDHR5, TAF7, RAB3GAP1, MDM2, GPRC5C, TREM2, MAP2K2, H4C16, ICA1, LMOD3, MYOZ1, GYS2, CCL19, GFI1B, PPIL2, CDKN2D, EP400, CFLAR, IL17RD, FIBP, ERBB2, CENPC, PHF7, PLD6, RUVBL1, ETV5, SYDE2, ZBTB26, STAP1, CIB1, DNMT3A, CREB3, CAMSAP3, PKD2L1, IRAG2, CAMKMT, ECT2, SPTBN4, CFAP73, LAMP5, OR4L1, CCL16, F11R, SH3GLB1, HTR2B, SORBS2, KAT2A, NUP107, GALNT10, H1-1, DRD2, DHFR, PLCB3, MAPRE2, NPNT, THBS2, IFNA1, ZFP36, SET, GDF7, KCNJ13, P2RY6, FZD6, COASY, MUC12, CPEB3, PLEK, SLC8B1, HNRNPA0, SPHK1, SEMA5A, LRRC17, KCNJ9, MDK, CDH11, MAP3K7, EGFR, SLC7A4, DLX1, CHP1, KIF1B, TRPV2, TNF, FGF10, SPRED2, FXR1, TERF2, CLDN18, SLC7A5, PTPRB, RAB3A, SIX4, TRPM2, PITX1, TNFAIP6, PRKAR2A, STAT3, EPHA10, FOLH1, SH2B1, DPP9, CD4, RXFP2, RIT2, PLA2G4A, KIR2DL1, PLXND1, SNX4, SNX8, PTPRC, PYCARD, ELANE, PIPOX, TRIM31, DDX49, CLINT1, HNRNPD, CCL21, B3GALT5, APOBEC3D, PLK1, TFIP11, NF1, PIWIL1, LETM1, PTBP3, CDKN1B, DEFA4, TMEM135, GAB1, SOD1, TRIM9, NTSR1, LIME1, SHLD3, LSM14A, DUSP6, HSF1, DIAPH1, FNBP1L, OST4, LIPA, MAGI2, CRNN, TSPY2, ECI1, PTPN11, NSDHL, CLMP, THOC1, JAK2, CENATAC, KIN, TBX2, LAX1, WNT3A, CPNE1, LIMA1, USP17L2, LGALS9, MMP26, CCL5, RESF1, OLFM2, NUP58, TSPYL1, DDX5, PRP4K, EIF2AK4, ME3, CLEC12B, EXOSC1, GNAQ, STRIT1, SYK, RNF146, TRPV4, EMP3, GRIK2, REEP3, CDON, OR4A15, CTDSP1, SNX19, GLP1R, TNFSF14, TRAP1, CDK5R1, CSNK2A1, EREG, DPM3, ESRRB, SRRM4, DBN1, CDH4, EMP2, SLC16A4, FKBP1A, GTF2A1, OPRM1, FGL2, EXTL2, GNAT1, VPS29, ZFP57, E2F7, SHLD1, MEIOSIN, CSPG4, VAMP2, OTUD4, MAPK8IP1, DHX16, DGKD, PATL1, PRKCD, SOCS3, DSC2, IL7R, SPTAN1, EFEMP1, NOTCH2, DCTN1, SIRT7, CORO1A, WNT7A, FCGR2B, SNX16, CACNA1C, DTNBP1, MECP2, HERPUD1, MLYCD, MINDY3, PHB2, PLK3, NCOA7, TMEM70, KDM5D, CYP2A7, LCK, TNIP2, NODAL, PIK3CA, TPRA1, CTNNA1, LPP, CATSPER1, TLE5, CD6, TTBK2, NOTCH1, HGD, PPP1R37, SERPINF1, WNK1, FBP2, SOD3, PRRT1, TNKS2, CCNE1, CRB1, CCDC186, DZIP1, IL23R, UNC5C, SLC27A1, ENC1, EXOC3, LRIG2, FZD7, SLC22A8, CXCR3, SMC6, PRKCQ, VPS4B, UCHL5, WFDC9, NPR1, PLXNC1, SYT2, SLC22A6, PRNP, CTNNB1, CTSC, ST6GALNAC2, KLKB1, SHB, CHMP1B, BDKRB1, GHR, IDE, FASTK, GBP1, INHBB, GSK3A, PKD2, NECAB2, TGFB2, TPO, SLC5A3, SLC9B2, CSNK2B, CCT5, HCFC1, HMGN1, CD36, IRX2, RTN4, LTBP4, DARS2, MPZL3, MTOR, LGR5, VAV3, OR2V2, IL12A, GRSF1, RUVBL2, MSN, MYOG, CHN1, GLG1, RAPGEF4, CHPF2, POSTN, SMC1A, G6PD, NCR3, MYLK3, MAD2L1BP, TARDBP, IGFBP5, FBXO44, DNAH10, HDAC7, TBX5, PML, CUX2, RAB33A, SPDYA, DAGLB, SLC4A8, MMP2, RGMA, CLASP1, PCK1, PSEN1, IMMP2L, KCNJ8, HRG, PTPN1, IL4, COX17, CR1, TRPM4, COL5A2, CHAT, SLC9A6, LSM6, SPIN1, MED26, GATC, DKKL1, SLC18A3, PTK6, LIF, CCN1, RGS14, ESM1, PCDHGA9, UBA6, HCRT, ERG, GABBR1, DDX4, CIT, GMEB2, GRM6, RBFOX1, LAS1L, TNFRSF21, INSR, HAX1, TBX19, RBL2, TIMM10B, GSG1L, MAPK8, DAB2, PPP3CB, RHOQ, KIF1A, OAS3, RASSF2, BDH2, RFFL, PRODH2, OVOL1, HYCC1, CCDC88A, HNF4A, GDF2, IL5, CRTAP, FSCB, DCX, SELE, SEMG1, FGF5, GLP2R, RALGAPA1, TAF12, SOX2, IFNA14, TMUB1, ZNF738, CHD6, CCAR2, ST8SIA2, HCN1, CCL24, SCYGR1, MGARP, IQSEC1, IFT20, DNAJB12, GSK3B, PJA2, WWOX, DDIT3, ESR1, GDF3
